Paper: PMC2946966
Source: Rummagene, which extracts columns of genes from supplementary tables. Genes are given as human symbols even where the study used another organism, and not in the table's order.

Column: nihms204230.nxml--Locus
Caption: The results of the 12 SNPs analysed in both replication stages are shown in **Table 2**  Results from the replication analysis of the most promising 12 SNPsp-valueMMEL1ACLYC19orf48MCPH1FUT2CARD8STAT2-IL23ACD207CD300LFIL3IL5RAFYB
Genes (10): ACLY, CARD8, CD207, CD300LF, FUT2, FYB1, IL3, IL5RA, MCPH1, MMEL1
